Paper: PMC10914599
Gene lists read by software from the paper's tables and supplementary files (Rummagene). Names were converted to human gene symbols, whatever the organism studied; row order is not kept.

Column: 41380_2023_2237_MOESM8_ESM.xlsx-Sheet1-Unnamed_11
Genes (7): PRSS12, ZNF667, STXBP5, GABPB1, ZFHX4, OTUD6B, SOX9

Column: 41380_2023_2237_MOESM10_ESM.xlsx-Sheet1-Supplemental_Table_10_RNA-binding_proteins_interact_with_cmmonly_differentially_expressed_lncRNAs
Genes (216): FOXM1, PRPF8, FOXA2, GATA6, CAPRIN1, GABPA, XRN2, FIP1L1, PHF8, TP53, PAX5, FOXP2, SMARCA4, HNRNPA1, HNRNPD, BCL3, SLTM, SRRM4, NANOG, RBM5, MZF1, TAF1, HLTF, NCBP2, CHD1, CHD2, SFPQ, MYOD1, NIPBL, E2F6, HCFC1, KDM1B, MAZ, IGF2BP1, NKX2-1, BRD1, LARP7, WIZ, IGF2BP2, CEBPB, CDC40, OTX2, ZNF143, BCLAF1, SMC3, BACH1, ZNF800, MOV10, UPF1, WDR5, SIX5, TEAD4, ZFP42, HNRNPA2B1, LIN28A, EGLN2, HNRNPU, KHSRP, GMEB2, HDAC6, SMNDC1, TIA1, DHX30, YY1, NR2F2, CSTF2T, UTP18, DGCR8, SUB1, NOLC1, KDM4A, ESR1, HNRNPC, SRF, DEK, FOXA1, HNRNPK, RO60, STAT3, CCNT2, SF3A3, EIF3A, ZBTB10, CTCF, SPI1, MAFK, ILF3, ZC3H11A, SRSF1, GATA4, NPAT, BARHL1, LSM11, CPSF3, HIRA, TCF12, ERG, FUS, U2AF2, NR3C1, DBP, EWSR1, SF3B4, RPS3, SPDEF, RBM47, DROSHA, DDX55, LIN28B, STAG1, PRPF4, RBM15, JUND, SMAD1, TARDBP, POU5F1, E2F7, SUGP2, KLF4, XRCC6, FAM120A, BRD4, FOXP1, EZH1, IGF2BP3, FASTKD2, ERCC6, POLR2A, CTBP2, GRWD1, BCL6, MXI1, PBX3, MYC, EIF4A3, HNRNPM, PCBP2, THAP11, MAX, BHLHE40, TRA2A, UBTF, ADAR, SMAD3, PTBP1, KHDRBS1, CPSF6, CSTF2, TAL1, EHF, AKAP1, NCBP3, DDX3X, EBF1, AR, SUZ12, JUNB, NKRF, WDR43, SUPV3L1, RING1, GRSF1, DDX54, RBM15B, EOMES, XPO5, ADNP, EZH2, ELAVL1, SMAD2, HNRNPL, TAF15, EHMT2, ATXN2, NOL12, REST, SIN3A, RBFOX2, HNRNPUL1, QKI, RB1, PPIG, NRF1, NUDT21, HNF4A, GTF2F1, BUD13, RAD21, AGO1, TRIM28, LARP4, EIF3D, ATF3, SOX2, CPSF7, CSNK2A1, DDX59, CNBP, KDM5B, HOXC9, EP300, RUNX1, TIAL1, TAF3, AGGF1, CEBPA, FMR1, FASTKD4, UCHL5, U2AF1, PPARG, SMAD4, ZEB1, PABPN1, KDM5A, HOXA13
